Paper: PMC8896011
Source: Rummagene, which extracts columns of genes from supplementary tables. Genes are given as human symbols even where the study used another organism, and not in the table's order.

Column: jkac002.nxml--ENSEMBL_ID; jkac002.nxml--Symbol
Caption: 3xFLAG-ZNF507 IP with far more peptides in this sample compared to empty vector control (**Table 2**)  Results of co-IP LC-MS/MSProteinZNF507PRMT5VCPPPM1BJUPPRKDCANKFY1DSG1EEF1A1SLC25A5STK38EIF4BRBM10AMY1AEEF1GROCK1POF1BLMNAACAP2WDR77ANXA1ANXA2EIF3BKCTD17ENO1
Genes (30): AP5Z1, ATP6V0D1, ATP6V1H, BAX, CLCN7, COMMD9, CTSA, GATB, GET3, GLA, GLMP, GNPTG, GPRASP3, HEXA, IGF2R, LAMP1, NAGPA, RAB17, RBM19, SLC35B2, SLC38A7, SMCR8, SNX8, SPNS1, SUMF1, VAC14, VMA12, VPS11, WDR81, ZNF507

Column: jkac002.nxml--Unnamed_0
Genes (25): ACAP2, AMY1A, ANKFY1, ANXA1, ANXA2, DSG1, EEF1A1, EEF1G, EIF3B, EIF4B, ENO1, JUP, KCTD17, LMNA, POF1B, PPM1B, PRKDC, PRMT5, RBM10, ROCK1, SLC25A5, STK38, VCP, WDR77, ZNF507
